Paper: PMC10333066
Source: Rummagene, which extracts columns of genes from supplementary tables. Genes are given as human symbols even where the study used another organism, and not in the table's order.

Column: aging-15-204787-s002.docx-0-gene_name
Caption: a False Discovery Rate (FDR) < 0.2; see Figure 2A, Supplementary Figure 1, and **Supplementary Table 1**
Genes (511): A1BG, A2M, ABI1, ABRACL, ACTA2, ACTB, ACTG1, ACTN1, ACTN2, ACTN4, ACTR2, ACTR3, ADAMTS13, ADIPOQ, AFM, AGAP4, AGT, AHSG, AIF1L, ALB, ALDH16A1, ALDOA, ALDOB, ALDOC, AMBP, ANG, ANKRD34C, ANPEP, ANTXR1, ANXA5, APCS, APMAP, APOA1, APOA2, APOA4, APOB, APOC1, APOC2, APOC3, APOC4, APOD, APOE, APOF, APOH, APOL1, APOM, ARF3, ARHGDIB, ARPC1B, ARPC2, ASXL3, ATAD2, ATG5, ATP2A2, ATP2A3, ATP5F1A, ATP5F1B, ATP9A, ATRN, AZGP1, B2M, BAZ2B, BCHE, BIN2, BLTP2, BLVRB, BPTF, BRAP, BRD10, BTD, BUB3, C16orf46, C1QA, C1QB, C1QC, C1R, C1RL, C1S, C1orf56, C2, C3, C4A, C4B, C4BPA, C4BPB, C5, C6, C7, C8A, C8B, C8G, C9, CA1, CA2, CADPS2, CALD1, CALM1, CALR, CAP1, CAPN1, CAPZA2, CAPZB, CARD11, CAT, CAV1, CAVIN2, CCDC160, CCT7, CD109, CD14, CD44, CD5L, CD9, CDC14C, CDC42, CDH1, CDH13, CDH5, CEP170, CETP, CFB, CFD, CFH, CFHR1, CFHR2, CFHR4, CFHR5, CFI, CFL1, CFP, CHD5, CHGA, CHL1, CHRD, CLEC3B, CLIC1, CLTC, CLU, CNDP1, CNTLN, COG5, COL18A1, COL6A3, COLEC11, COMP, COPS2, CORO1A, CORO1C, COTL1, CP, CPB2, CPN1, CPN2, CRP, CRTAC1, CSRP1, CST3, CTBS, CTDSPL2, CTSD, CTTN, CYB5R3, CYCS, DALRD3, DBH, DCDC2, DEFA1, DHX29, DLC1, DLD, DMC1, DNAH12, DNAJC18, DOK7, DPP4, ECM1, EEF1A1, EFEMP1, EHD1, EIF4G1, EIF5A, ENO1, ENTR1, EPS8L1, ERP44, EXOC8, F10, F11, F12, F13A1, F13B, F2, F5, F7, F9, FBLN1, FBN1, FBN3, FCGBP, FCGR3A, FCN2, FCN3, FERMT3, FETUB, FGA, FGB, FGG, FHL1, FLNA, FN1, FNIP2, FSCN1, FXN, GANAB, GAPDH, GC, GGH, GLIPR2, GNB1, GP1BA, GP1BB, GP5, GP9, GPATCH8, GPI, GPLD1, GPR156, GPX3, GSN, GSTO1, H1-4, H3-3A, H4C1, HABP2, HBA1, HBB, HBD, HECTD4, HGFAC, HLA-A, HLA-B, HP, HPR, HPX, HRG, HSP90AA1, HSP90B1, HSPA5, HSPA8, HSPB1, HSPD1, HSPG2, HYOU1, ICAM1, ICOSLG, IDH2, IFNA6, IGF1, IGF2, IGFALS, IGFBP2, IGFBP3, IGFBP4, IGFBP5, IGFBP6, IGLL1, IGLL5, IL1RAP, ILK, INF2, INHBC, ISLR, ITGA2B, ITGB3, ITIH1, ITIH2, ITIH3, ITIH4, ITPA, ITPRID2, JCHAIN, KHNYN, KIF27, KIT, KLKB1, KNG1, KRT1, KRT10, KRT2, KRT9, LAMA3, LAMA5, LAMP1, LAMP2, LBP, LCAT, LCP1, LDHA, LDHB, LGALS3BP, LGALSL, LILRA1, LIMS1, LPA, LRG1, LTBP1, LTF, LUM, LYVE1, LYZ, MACF1, MAN1A1, MAPRE2, MASP1, MASP2, MBL2, MCAM, MDH2, MED13, MINPP1, MLXIPL, MMP2, MMRN1, MSN, MST1, MTHFD1L, MTPN, MTUS1, MYH15, MYL12B, MYL6, MYL9, MYO1C, N4BP3, NCAM1, NLRP8, NRAP, NRP1, OAF, OGN, ORM1, ORM2, P4HB, PCCA, PCOLCE, PCSK9, PCYOX1, PDE4DIP, PDIA3, PDLIM1, PEPD, PER2, PF4, PFN1, PGK1, PGLYRP2, PI16, PIGR, PIK3C2B, PKD1L1, PKM, PLA2G7, PLEK, PLG, PLTP, PLXDC2, PNP, PNPLA8, POLA1, PON1, PON3, POSTN, PPBP, PPIA, PPIB, PRDX2, PRDX6, PRG4, PRKCSH, PROC, PROCR, PROS1, PROZ, PRSS1, PRSS3, PTGDS, PTPRG, PTPRJ, PVR, PZP, QSOX1, RAB10, RAB1A, RAB27B, RAB6A, RAD50, RAP1B, RARRES2, RBP4, RMND1, RNASE4, ROCK1, RPL7A, RSU1, RYR2, S100A8, S100A9, SAA1, SAA4, SBSN, SCEL, SCGB3A1, SDCCAG8, SELENOP, SELL, SERPINA1, SERPINA10, SERPINA3, SERPINA4, SERPINA5, SERPINA6, SERPINA7, SERPINC1, SERPIND1, SERPINF1, SERPINF2, SERPING1, SH3BGRL3, SHANK3, SHBG, SIPA1L3, SLC25A16, SLC2A3, SNCA, SOD3, SPAG17, SPARC, SPP2, SRC, STOM, STX2, SYNM, TAGLN2, TALDO1, TBX5, TF, TFPI, TFRC, TGFB1, TGFBI, THBS1, THBS4, THOP1, TIMP1, TLN1, TMEM198, TMEM38A, TMSB4X, TNXB, TPI1, TPM1, TPM3, TPM4, TPR, TPTE2, TRDN, TRIO, TRMT1L, TSKS, TTC3, TTN, TTR, TUBA1A, TUBA1B, TUBA1C, TUBA4A, TUBB, TUBB4B, TWF2, TXN, UBB, USE1, USF3, USP16, VASN, VASP, VCAM1, VCL, VCP, VIM, VIRMA, VNN1, VPS13A, VTN, VWF, WDR1, WDR33, WDR74, WDR87, WFDC3, WSCD1, XRN1, YWHAE, YWHAG, YWHAH, YWHAQ, YWHAZ, ZBTB39, ZNF432, ZNF804B, ZYX

Column: aging-15-204787-s003.pdf-0-Gene_name; aging-15-204787.pdf-10-Gene_name
Caption: subset of 31 proteins to be measured in our entire cohort of 103 individuals (**Supplementary Table 2**)
Genes (31): AFM, AHSG, APOA2, APOC1, APOL1, BTD, C1S, C3, C5, C9, CFB, CFH, CFI, CLU, CST3, F10, F2, FBLN1, FGA, FGB, FGG, GPLD1, GSN, HPX, LRG1, PLG, PON1, SELL, SERPINC1, SERPINF2, VASN
